Paper: PMC11482629
Gene lists read by software from the paper's tables and supplementary files (Rummagene). Names were converted to human gene symbols, whatever the organism studied; row order is not kept.

Column: diagnostics-14-02137.nxml-Table_4-IHC
Genes (6): ERBB3 CCND1 GSTZ1 MYC ERBB2 FGFR1

Column: diagnostics-14-02137.nxml-Table_5-Gene
Genes (5): HRAS PIK3CA FGFR3 ERBB2 EGFR
